Paper: PMC9457175
Gene lists read by software from the paper's tables and supplementary files (Rummagene). Names were converted to human gene symbols, whatever the organism studied; row order is not kept.

Column: pnas.2205669119.sd01.xlsx-AIMP1Cont_1-Unnamed_0; pnas.2205669119.sd01.xlsx-AIMP1Puro_1-Unnamed_0; pnas.2205669119.sd01.xlsx-AIMP1Cont_2-Unnamed_0; pnas.2205669119.sd01.xlsx-AIMP1Puro_2-Unnamed_0; pnas.2205669119.sd01.xlsx-AIMP1Cont_3-Unnamed_0; and 62 more
Genes (10): AIMP1, AIMP2, DARS1, EEF1E1, EPRS1, GAPDH, IARS1, KARS1, LARS1, RARS1
